Paper: PMC11369618
Gene lists read by software from the paper's tables and supplementary files (Rummagene). Names were converted to human gene symbols, whatever the organism studied; row order is not kept.

Column: ccr-24-0942_supplementary_figure_s9_suppsf9.pdf-0-Unnamed_2
Genes (5): GZMB, IL7R, PRF1, TMEM140, GZMH

Column: ccr-24-0942_supplementary_figure_s9_suppsf9.pdf-0-Unnamed_3
Genes (5): IFI35, CD8B, JAK2, GBP1, SIGLEC1

Column: ccr-24-0942_supplementary_figure_s9_suppsf9.pdf-0-Unnamed_11
Genes (5): CXCL9, APOL6, CD8B, CD38, LILRB2

Column: ccr-24-0942_supplementary_table_s11_suppst11.xlsx-NanoString_DE-GeneID
Genes (740): TCL1A, IRF7, PLA1A, RRM2, IL21R, API5, HLA-DMA, TNFRSF11B, GOT2, TNFRSF1A, PIK3R1, PF4, EPCAM, HLA-DPA1, IL1A, CLEC7A, SRP54, IL34, CD68, CD4, TGFB2, GLUD1, TNFSF10, GPR160, CXCL8, CD96, TAF3, TGFB1, ZAP70, GNLY, DIPK2B, RAD51, GZMM, JAK1, PIAS4, BIRC5, EIF2B4, RPS6KB1, UBE2C, ARG2, KDR, SIGLEC8, FOSL1, DNMT1, STAT3, S100A12, NGFR, CCL18, MARCO, IL1B, APLNR, CD70, BAMBI, MKI67, IFNGR1, ITGA1, GZMB, SLC2A1, SLC7A5, GZMH, HERC6, KIR3DL2, AQP9, RB1, PDCD1, IFNA1, SIGLEC5, ATM, PDGFRB, ESR1, NEIL1, FCN1, ARID1A, TWF1, RPTOR, CD40, PNOC, CDKN2B, COL17A1, KIR3DL1, HSD11B1, PARP9, TLR1, P2RY13, FCGR2B, NCAM1, TAP2, TAPBP, IL22RA1, RASGRF1, IDO1, CCL5, IL32, FAM124B, RSAD2, CRABP2, IFT70A, A2M, ITGB3, TLR4, CSF3, E2F3, MX1, HLA-C, PSMB10, PTGER4, STAT1, IL18, SFXN1, FGF18, HES1, IL6R, MRC1, ADM, PLOD2, MMP1, THBS1, CD276, CXCL2, IL11, NID2, PC, KIT, NFKBIA, CD69, TLR2, CD86, SFRP1, IL1R2, PIK3R2, CEACAM3, CLEC4E, KLRD1, BAD, HMGB1, MMRN2, EIF2AK2, CDKN1C, HNF1A, IFI6, TNFSF8, BATF3, APOL6, LDHA, CCND2, TNFAIP6, CCNE1, CD80, IFI27, DEFB134, TNFSF13B, FUT4, COL4A5, PDCD1LG2, WNT2B, COL11A1, IL15, DLL1, CDH5, ACVR1C, PSMB9, CHUK, HK2, IFIH1, CD19, SELP, LCK, RAD50, CLEC14A, AXIN1, WNT4, MAP3K12, ITGAE, NFAM1, CD40LG, FCRL2, HIF1A, SMAP1, TNFRSF17, HDC, RICTOR, HLA-A, C5, HLA-DOA, LDHB, PRF1, BLK, SAMD9, GLI1, COMP, C1QB, ITGB8, RAD51C, TNFRSF9, IER3, WNT3A, GBP4, HK1, COL5A1, SAMSN1, TIGIT, ICOS, TREM1, CD14, FLNB, ERO1A, SOX10, RIPK3, LILRA3, FCGR2A, BCL2, TREM2, C1QA, PRR5, SERPINA1, MXI1, ITGAM, IL24, PSMB8, MAML2, TNFRSF14, CCND3, PVR, ELOB, GLUL, CEP55, FANCA, CD48, DUSP2, GOT1, TRIM21, BCL6B, FLT1, ANGPT2, JAK2, HCK, CDH11, AREG, TLR9, KAT2B, H2AX, NRAS, TRAF1, IL1RN, CD8B, CX3CR1, IFNG, SELE, CSF1, NOTCH2, OAS2, APH1B, MS4A2, RELB, CD3G, MAP3K8, IL7R, CDK2, CPA3, CLEC5A, GBP2, DUSP1, DKK1, WDR76, FZD9, KLRB1, IL2RG, LIF, SERPINB5, IRF2, LTBP1, SPIB, CXCL5, CD3E, ANLN, WNT10A, PVRIG, STING1, PARP12, CCL7, NBN, FYN, ANGPT1, IL33, SNCA, NF1, CXCL16, TBX21, TLR7, PDZK1IP1, SLC16A1, SOX2, BLM, RBL2, CST2, CDH2, IL10RA, P4HA1, IGF2R, OAS3, NFKB1, HLA-F, HLA-DQA2, CD8A, PRKX, VSIR, PTPRC, PARP4, LRRC32, CD84, LILRB4, RORC, WNT7B, DDB2, ARNT2, BCL2L1, ENO1, PRLR, GPC4, HDAC5, B2M, TYMP, MICA, WNT5A, HDAC3, BIRC3, MTOR, ADAM12, PALMD, CYBB, MAPK10, BTLA, VCAN, IL2RB, CD209, ITGAX, CCND1, JAG2, MAGEA12, TDO2, BAX, NT5E, CCL13, PTPN11, PPARG, CD74, FASLG, TSLP, RPL23, MRE11, BRIP1, RASAL1, CXCR6, NLRP3, CD6, SLAMF7, EGF, UBE2T, HLA-DRB5, ZC3H12A, OTOA, PKM, CXCL12, VEGFC, IRF8, KIF2C, IRF1, NFIL3, KRAS, ZEB2, STAT2, PIK3R5, ITGA2, IFITM2, COXFA4L2, P4HA2, DUSP5, IRF9, ZEB1, CD28, SGK1, TNFRSF10B, TWIST1, PSMB5, MELK, IL17A, LAMA1, TGFB3, C7, INHBA, CTSS, FADD, CCNO, CCL2, MMP9, PIK3CA, TRAT1, BCAT1, TPM1, PRKACB, BRD3, TNFRSF10D, IFI16, ALDOA, PECAM1, RELN, ID4, MAGEC1, MSH2, CXCR3, STC1, HLA-E, CD27, CD79B, TAPBPL, C5AR1, APOE, IKBKG, LGALS9, C2, DAB2, DLL4, CXCL11, SH2D1A, CD7, FAS, ULBP2, ROBO4, TNFRSF11A, CASP9, IFNGR2, FZD8, PGPEP1, GZMK, POLD1, DTX4, MFGE8, KLRK1, FPR1, FGFR1, TNKS, CD58, ROR2, LY96, IHH, MS4A6A, CD44, TAP1, SIGLEC1, IL10, F2RL1, TNFRSF4, LAMB3, ICOSLG, ANGPTL4, EDN1, PRKAA2, TNFRSF8, CD79A, CCL8, FCGRT, EGR1, CCR4, FBP1, MET, GBP1, LAG3, MICB, TWIST2, EOMES, WNT5B, RUNX3, ATF3, SIRPA, LY9, SLC1A5, NKG7, CSF2RB, TNFRSF25, HLA-DMB, IL12RB2, HAVCR2, TBXAS1, CD36, CD38, CCNA1, RELA, MAP3K7, HLA-DQA1, LILRB2, IL6, BNIP3, TMEM140, JAK3, BID, CD2, MFNG, BNIP3L, CCL20, IFIT3, LOXL2, HELLS, SBNO2, IRF3, CDC25C, HLA-DRB1, NCR1, IFITM1, MLH1, CCR2, CEBPB, CXCL10, CD3D, BRCA1, RIPK2, MAGEC2, IL4, COL6A3, MYC, TNFSF13, HEY1, SMAD5, HLA-DRA, NFKBIE, PFKFB3, VEGFA, CSF3R, ROCK1, REN, GMIP, THY1, SERPINH1, OLR1, BRCA2, BBC3, AKT1, CBLC, FAP, APC, PMS2, NOTCH1, PCK2, PDGFB, IL11RA, MYCT1, CDKN2A, IFI35, SPP1, S100A8, PDK1, CTLA4, CD247, LILRA5, ICAM3, CASP1, CSF2, CXCL3, TYMS, ARG1, IL18R1, EIF4EBP1, GPSM3, EIF5AL1, BMP2, HLA-B, MLANA, ITGA4, MAGEB2, CD163, TICAM1, MGMT, IL2RA, CD244, CD274, CCR5, COL11A2, MS4A1, DPP4, HDAC11, FCGR1A, WNT2, ICAM1, GAS1, RPL7A, TNFRSF18, NECTIN1, EXO1, SOCS1, CCL22, TPI1, GIMAP6, CXCR4, CCL19, TNFAIP3, VHL, VCAM1, LAIR1, TGFBR1, HRAS, FOXP3, TIE1, CCL21, TNFSF12, IRF5, MAP3K5, PIK3CG, ITGB2, CASP3, FGF13, SIRPB2, JAG1, FCAR, VTCN1, CMKLR1, PROM1, SOX11, CTAG1B, OAS1, ERBB2, CX3CL1, ICAM5, S100A9, TNFSF18, CCNB1, CDH1, PRKCA, OLFML2B, CCL14, GLS, NFATC2, SFRP4, KIR2DL3, PFKM, GZMA, PLA2G2A, CXCR2, CD1C, GIMAP4, HDAC4, UBA7, THBD, ADORA2A, TP53, SNAI1, CXCL6, MYD88, MAGEA4, DEPTOR, TCF3, CXCL9, PTGS2, TNFSF9, CASP8, PDGFA, FGF9, PTEN, BRD4, LTB, CD47, NOS2, IL2, NECTIN2, TNFRSF10C, FPR3, CD5, SELL, ITGA6, VEGFB, DTX3L, LAMC2, ICAM2, NOD2, CTSW, CDKN1A, PPARGC1B, CXCL14, TGFBR2, TLR8, OASL, TLR5, IL16, SPRY4, CGAS, SLC11A1, STAT4, AXL, HLA-DOB, CCL4, PTCD2, ALDOC, MAGEA1, PIK3CD, CDC20, NLRC5, CXCL1, GNG4, IRF4, SHC2, LYZ, ITGAL, TNFSF4, EGFR, EZH2, MSH6, ITGAV, CES3, HLA-DQB1, TNFRSF1B, RIPK1, HMGA1, CENPF, HLA-DPB1, ISG15, WNT11, NFKB2, IFIT1, MS4A4A, IKBKB, IFIT2, MMP7, BBS1, TNF, RNLS, LILRA1, CDK6, CD300A, TLR3, CNTFR, EPM2AIP1, CXCL13, CTNNB1, FSTL3, ENTPD1, ITPK1, ADGRE1, GHR, CSF1R, SYK, SREBF1, IFNAR1
